Paper: PMC8020666 (part 7 of 8)
Gene lists read by software from the paper's tables and supplementary files (Rummagene). Names were converted to human gene symbols, whatever the organism studied; row order is not kept.

Column: pnas.2015855118.sd09.xlsx-LPS_24_baboon_DRSG_higherRes-Ensemble_gene_id; pnas.2015855118.sd09.xlsx-LPS_24_baboon_DRSG_higherRes-Hg_gene_id
Genes (203): FAM234B, EGR2, PCP4L1, RAPH1, AK9, CITED2, TUBA8, BEST1, LIPA, RRP8, MACIR, PDE5A, MS4A7, INF2, CD300E, DCBLD1, CNN3, PCSK5, LGALS12, TRANK1, TTC8, AFMID, MUC19, HIVEP3, CKB, PAXX, EFNB1, PIN4, CLEC12B, MICAL3, IL11, KDR, CDK14, RHPN1, GADD45G, SUSD1, CXCL14, MITF, TAF5L, DNAJB7, RACGAP1, GNGT2, POU2F2, CSF1, CYBB, CLEC9A, LTBP1, PHLDA1, DRC10, SPSB4, REM2, SLC12A4, ZNF316, EPB41L4A, BMP2, PCBD1, PHKA1, AIRE, NR4A1, TNFRSF11A, GPHA2, HR, JARID2, TTC22, MPC1, PLCB1, SDC1, FBLIM1, LILRA4, DCK, KIFC3, RFTN2, ATP8B4, GNPTAB, JADE1, OSBPL1A, TBX18, CRTAM, ANKRD10, SPTA1, SCN8A, SUB1, TMEM176B, CIPC, MGARP, EREG, ARHGEF40, WT1, TSPAN4, DCHS2, NRP1, PEDS1, ACSL3, CNR2, RFC2, TPPP3, HMGCL, LGR6, EPHA3, MCF2L2, ZFR2, HSBP1L1, PPP1R13B, LPL, LSS, TNFRSF18, FGF11, DCN, CD36, TMEM190, TSHZ2, TMEM144, SHTN1, SFT2D1, CCDC169, ABCA6, DNASE2, EIF4E3, AKR1C3, PEAR1, NRIP3, TMEM237, EYA2, HAVCR2, PPIF, OVCH2, KRT23, MAP3K15, RAB3IP, USP46, ITIH1, RNF43, BMP1, CBS, PLAT, LTBP2, CD300LF, TSPAN9, LRP5, RAVER2, RNASE10, IL12RB1, PECR, NMNAT3, RAB33A, RGMA, PTPRU, GADD45A, CDH20, GEMIN4, AUH, THBD, CPT1A, CCDC80, TMPRSS11B, PLVAP, COX18, TRAF3, TMED7-TICAM2, ANKS6, PLEKHH2, ECHDC3, LCAT, WNT7B, SDSL, PLA2G15, ZNF300, CEMIP, TEP1, FLNB, CERS6, ABCC5, SPNS2, HMGN5, NCAPG, DCAF12, ABCA9, CCDC154, F13A1, KMT5C, SHMT1, HSF5, DMPK, ERRFI1, MFAP3L, RPIA, SYNDIG1, PLEKHG5, KIAA0408, EPHA10, PDE9A, STC2, GTSE1, DCLK3, MT3, MCM6, CD180, FTH1, SMAGP, PRRG4, AMDHD1, NREP, PRCP

Column: pnas.2015855118.sd09.xlsx-GARD_4_baboon_DRSG_higherRes-Ensemble_gene_id
Genes (29): EXTL2, INTS8, SLC22A4, TMEM109, PAQR8, IFNLR1, ITPRIPL1, ZNF892, ITIH1, CD34, TRIM68, GMNN, AP3M2, CGA, NET1, AIRE, ASB16, TEAD2, RNF43, ASPM, CHRNG, TMBIM1, DDIAS, RARG, CCNE2, MFAP3L, C1QTNF1, ISG20L2, INSIG1

Column: pnas.2015855118.sd09.xlsx-GARD_4_baboon_DRSG_higherRes-Hg_gene_id
Genes (28): PAQR8, TMBIM1, CHRNG, MFAP3L, NET1, TMEM109, ASB16, ASPM, DDIAS, SLC22A4, INTS8, RNF43, AIRE, CCNE2, IFNLR1, TEAD2, INSIG1, C1QTNF1, TRIM68, CD34, ITIH1, AP3M2, ISG20L2, GMNN, EXTL2, ITPRIPL1, CGA, RARG

Column: pnas.2015855118.sd09.xlsx-GARD_24_baboon_DRSG_higherRes-Ensemble_gene_id; pnas.2015855118.sd09.xlsx-GARD_24_baboon_DRSG_higherRes-Hg_gene_id
Genes (95): MCM8, NEXN, TAL1, CLEC2B, CYSLTR1, AIRE, MYH15, SP4, MCM6, HSH2D, RELL1, SCPEP1, LYST, TFPI, KNTC1, PPM1J, TTC8, GLCE, PECR, DNAJB5, EGR2, HMOX2, ABCA6, RPS6KA5, SERPINB10, KNSTRN, PRTFDC1, KCNE3, MGST2, ABCA9, RASGEF1B, GTSE1, GTPBP1, HR, BCL11A, CPVL, TXNL4A, CLEC12B, ARHGEF33, RXRG, CD163L1, CEACAM3, ABCC4, CDKN3, CLEC9A, TTC39B, DCLK3, MICAL3, JARID2, DEPDC7, TMBIM1, CDIP1, TCTN1, DSCAML1, AMDHD1, PRKCE, TRANK1, ZNF300, CCNE2, MACIR, TRMT6, KAT2B, PAQR8, NMI, TRIQK, RGMA, LRG1, RPS6KC1, TMEM109, CD34, ITIH1, CNIH1, TMEM38B, INTS8, ARHGAP31, PRKG2, DPY19L4, CEMIP, CSRP1, SPTLC2, IL17REL, RNF144A, SLC22A4, THTPA, RNF43, DBF4B, FDX2, SMAGP, PSTPIP2, IL12RB2, PGCKA1, C21orf91, RBFA, TRIM41, PCSK5

Column: pnas.2015855118.sd09.xlsx-LPS_4_baboon_DRSG_lowerRes-Ensemble_gene_id
Genes (182): PML, RNASE4, TRIM14, ARF1, CALHM2, NFAT5, PEAK1, PTX3, WSB1, STX12, SHOX2, CD276, NIBAN1, NCOA7, DENND11, ASF1B, PLK2, NUB1, LIMK2, COQ8B, MT2A, TAPBP, SMPDL3A, TNFSF18, NT5C3A, CYBRD1, ARL8B, DYNLT4, CKAP4, SPRED2, ID2, TSPAN16, IRF7, OAS3, TRIM36, RELL1, SOS1, DSE, CD300LF, FCER1A, IRF2, RIN2, ZNF296, PIK3C2B, BMF, IL6ST, PSMB9, DOK1, BAZ1A, IL22, GLS, ABL2, PSMA6, SRC, PIK3AP1, GMFB, LIME1, NECTIN2, TFRC, WNT5B, TIFA, GNRH1, RNF141, ADCY4, EXT1, SLFN12L, SGMS2, OTUD4, ZNF182, SRGAP2B, RASSF1, KAZN, CCDC112, CFLAR, RAB5A, NUDT16L1, HELB, RIN3, TFEC, STING1, ATP6AP1, ZMYND10, PELI1, IRF8, RNF157, CASZ1, CYP4F22, RIPK1, EREG, JAML, ETV3L, CLEC10A, ATG7, WDR37, TENT5B, SNX9, NPRL2, STAT1, RESF1, LY9, TRIM56, TNK2, MYADM, FLNB, ZYX, STARD4, TTL, CCL7, OASL, GRHL1, SLC71A1, RAPGEF6, PHLDA1, C5orf58, PAFAH2, HCRTR1, BST2, EEPD1, IL1B, DDX60L, GRINA, PTGIR, GTPBP2, TRAFD1, FBXO6, SLC35A2, LLGL2, FLT1, ZC3HAV1, MSC, BRAT1, CXCL8, IRAK2, IRAK3, CCL2, TAP1, CPM, RGL1, WASHC4, SLC1A2, RAB21, IL1RN, IDH1, PEF1, DDX60, PTGS2, TLR4, ARID5A, SDCBP, ECE1, CSF2, ADAR, DPYSL5, ATG16L2, IL16, ATP2B1, LTB4R, DCAF15, DOK2, PXDC1, CPPED1, SLC39A8, CLEC6A, BTBD19, ATP13A3, CDC42EP2, KPNB1, ELOVL6, PPT2, UNC93B1, GK, ANKRD33B, ETNK1, TRAK1, CCNG2, ABCC1, KYNU, TRIM65, FCRL3, NOTCH4, CCPG1, BMX

Column: pnas.2015855118.sd09.xlsx-LPS_4_baboon_DRSG_lowerRes-Hg_gene_id
Genes (183): CALHM2, GTPBP2, CLEC6A, LIME1, ATG7, FLT1, SLC39A8, IRF7, RESF1, IL22, TNFSF18, CCDC112, BST2, PEAK1, STAT1, MYADM, NT5C3A, TFRC, ARID5A, SNX9, UNC93B1, ATP6AP1, RAB5A, CLEC10A, TENT5B, TIFA, PTGIR, CD276, TRIM36, FCRL3, TRAFD1, CSF2, GLS, OASL, CCL7, ABCC1, PHLDA1, EXT1, OTUD4, EREG, STX12, BRAT1, ZYX, JAML, WDR37, DCAF15, CCPG1, RIN2, TSPAN16, ELOVL6, ZNF296, NPRL2, LY9, RIN3, RELL1, IRAK3, ATP2B1, TNK2, GRINA, SLC1A2, IL16, PTGS2, CYBRD1, GNRH1, CPPED1, GRHL1, TLR4, KAZN, IL6ST, DOK2, RASSF1, NUDT16L1, SLC35A2, ZMYND10, SRC, TRAK1, CXCL8, ZC3HAV1, SRGAP2B, CDC42EP2, ARL8B, RAPGEF6, ADAR, FLNB, PXDC1, PML, KYNU, PEF1, IRF8, NUB1, ATP13A3, NFAT5, ATG16L2, TAPBP, IRAK2, DOK1, PIK3AP1, CKAP4, CASZ1, PLK2, CPM, BAZ1A, NOTCH4, CCL2, SPRED2, MSC, RGL1, ADCY4, DYNLT4, C5orf58, PIK3C2B, IDH1, RIPK1, HELB, PELI1, TRIM56, ARF1, ASF1B, NCOA7, KPNB1, FBXO6, WASHC4, CYP4F22, NIBAN1, WSB1, LLGL2, LTB4R, SHOX2, WNT5B, SMPDL3A, STARD4, DPYSL5, ANKRD33B, DDX60L, PSMB9, IL1RN, SDCBP, TAP1, ABL2, GMFB, FCER1A, OAS3, IL1B, COQ8B, LIMK2, CFLAR, CCNG2, IRF2, ECE1, MT2A, TFEC, DENND11, BTBD19, DSE, NECTIN2, TRIM65, GK, ETNK1, PSMA6, ZNF182, EEPD1, BMX, SGMS2, RNASE4, TRIM14, ETV3L, SRGAP2, SOS1, PTX3, RNF157, SLFN12L, PAFAH2, RAB21, STING1, TTL, CD300LF, DDX60, HCRTR1, SLC71A1, RNF141, ID2, BMF, PPT2

Column: pnas.2015855118.sd09.xlsx-LPS_24_baboon_DRSG_lowerRes-Ensemble_gene_id; pnas.2015855118.sd09.xlsx-LPS_24_baboon_DRSG_lowerRes-Hg_gene_id
Genes (55): WIPI1, CXCR1, IGSF6, MYADM, PLCB2, IRF5, TSPAN16, H2AC6, MT2A, PMEPA1, CLTCL1, CLEC10A, SMPDL3A, SLC16A6, STX11, TBL1X, B4GALT5, POLA2, CRISP3, TRIM36, SOCS2, EHHADH, GCG, TTL, ANXA5, RAP1GAP, BATF, TMEM106A, PLSCR2, CCR3, IRF1, RHOB, GRAMD1A, CDC42EP2, ATF3, SCPEP1, ZYX, PSMA6, CASP1, ARSG, BAZ1A, RNF144B, NTAQ1, TNNI2, CNTLN, HTR7, BST1, FLVCR2, BEAN1, LIMK2, SULF2, ATP13A3, RAB37, SH3BP4, EHF

Column: pnas.2015855118.sd09.xlsx-GARD_24_baboon_DRSG_lowerRes-Ensemble_gene_id; pnas.2015855118.sd09.xlsx-GARD_24_baboon_DRSG_lowerRes-Hg_gene_id
Genes (11): CDC45, ADAMTSL4, FGD2, CYP1A1, REM2, NCAPG, TMEM176B, GCG, GCA, CDC6, OSBPL1A

Column: pnas.2015855118.sd09.xlsx-LPS_4_macaque_DRSG_higherRes-Ensemble_gene_id
Genes (140): CHST11, LSMEM1, PILRA, UST, FNBP1L, MYO7B, TBC1D4, NID1, ICAM5, TSC22D4, DUOX1, NRXN2, HBS1L, BARD1, TEKT2, PRSS23, SGTB, HM13, B4GALNT1, USP28, FPR2, SRC, UNC5A, SPHK1, ENPP3, GAS7, MKS1, CBR3, IFNAR2-IL10RB, PTGER2, MRAS, SYCE3, IL10RB, ALDH3A1, COL4A2, BCORL1, TRIM66, TMEM65, TPCN1, SLC35A4, FHIP2B, MEGF9, GHRL, CNKSR3, MR1, ARHGEF10L, PTGDR, POR, SLCO4A1, RFX2, MKNK1, IL12A, HK1, MRC2, B4GALT6, RAB11B, OR10P1, CXCL6, SPNS2, PTK2B, UCMA, COL15A1, ST7, TLE3, ARAP1, RPL31, TRPM2, RALGAPA2, SLC38A1, C3AR1, CHD5, GADD45G, SCG2, SPAG1, METTL21A, ANGPTL4, ALOX5, PCYT1A, HTR7, FHAD1, CEACAM19, PLCD3, KCNMA1, CLEC4A, GBE1, ADAM8, ATP6V1C1, PTGR2, CLEC4D, LRP6, B3GALNT1, ACOX2, CTSC, EPHX4, VHL, TSPAN33, FARS2, SPRY4, REPIN1, ATP6V0D2, ICAM1, VMP1, MYSM1, RHBDF2, TTC3, ZNF710, HDHD3, IMPDH1, USP45, DAGLB, PRKCI, UNC119, CSGALNACT1, GABRB3, KIRREL3, CRELD2, BTBD8, PICALM, AMBP, ATP6V1B2, TMEM51, TREML2, CD14, D2HGDH, IL18RAP, MOK, TREML1, CDYL2, TGM2, TREM2, TXNRD1, AFAP1, PCDH12, CYB561, PI3, VILL, SLC51A, CCDC169, SLC2A14, JARID2

Column: pnas.2015855118.sd09.xlsx-LPS_4_macaque_DRSG_higherRes-Hg_gene_id
Genes (141): MRC2, ST7, ICAM5, HDHD3, GAS7, TBC1D4, FPR2, UNC119, CLEC4D, ADAM8, IMPDH1, DUOX1, MYO7B, ZNF710, TGM2, FHIP2B, PRKCI, PICALM, SLC35A4, BCORL1, HK1, TREML1, PTK2B, DAGLB, B3GALNT1, MOK, CLEC4A, TSPAN33, D2HGDH, ALDH3A1, POR, CHST11, PCDH12, ARHGEF10L, PLCD3, HM13, COL4A2, FHAD1, TRPM2, SPNS2, RAB11B, SYCE3, RALGAPA2, PI3, SLCO4A1, USP45, ATP6V0D2, VHL, SLC2A14, ATP6V1C1, AFAP1, TXNRD1, MKNK1, RHBDF2, GBE1, ENPP3, C3AR1, ICAM1, TREML2, IL12A, PRSS23, SLC51A, B4GALNT1, REPIN1, COL15A1, CD14, MEGF9, MYSM1, EPHX4, IL18RAP, H3C1, MR1, RPL31, ANGPTL4, PILRA, TRIM66, CDYL2, RFX2, PTGR2, TREM2, BARD1, JARID2, NRXN2, IL10RB, SGTB, VILL, SPAG1, TMEM65, GADD45G, CYB561, MKS1, ATP6V1B2, HTR7, CCDC169, CBR3, PTGER2, OR10P1, ACOX2, UNC5A, SLC38A1, LSMEM1, ARAP1, KCNMA1, SPHK1, CEACAM19, UCMA, SPRY4, AMBP, GHRL, PCYT1A, CTSC, CXCL6, ALOX5, CHD5, TTC3, USP28, CNKSR3, SRC, TSC22D4, CSGALNACT1, KIRREL3, FNBP1L, LRP6, FARS2, NID1, VMP1, HBS1L, B4GALT6, TMEM51, GABRB3, SCG2, TPCN1, PTGDR, MRAS, TLE3, METTL21A, BTBD8, MARCKS, UST, CRELD2, TEKT2

Column: pnas.2015855118.sd09.xlsx-LPS_24_macaque_DRSG_higherRes-Ensemble_gene_id
Genes (160): BMERB1, SSH1, AIFM2, TREM2, FGGY, PTGER2, KLHL42, LYVE1, MRAS, F11R, SH2D1B, RAB31, MMP9, GALNT3, RND3, SPAG1, CPA4, NBEAL2, CLEC4A, CSTA, CD81, CLTCL1, LRMDA, B4GALT1, TNS2, TUB, HOPX, PI16, GNRH2, F5, KCNMA1, KYNU, MR1, ST6GALNAC2, ALDH3A1, PTGDR, RPRD1A, MTURN, MKS1, ADGRE2, SDCBP, C1QC, EID3, ATP6V1A, PLCD3, WDR18, C6orf132, ACSL1, JAG2, AP4M1, OR10P1, FZD6, PDZD2, ETV3, MOK, RHBDF2, EVI2A, AKR1B1, ANKDD1B, CREB3L4, RGS6, TMEM65, PATJ, TRPM2, CYP4F22, KEL, CSGALNACT1, DMKN, CIMAP1A, RTCB, EPHX4, CSRNP3, AFAP1, SELP, ARHGAP10, D2HGDH, GBE1, JTB, SLC38A1, RBM17, HBS1L, DES, NFKB1, ARHGAP42, NID2, LRP8, ENTPD1, ADAM28, GPC4, TSPAN18, COL15A1, MINK1, UST, GFRA3, TNIP1, LRP6, CLEC4D, RNF19B, SLC27A3, CGN, PSME2, AMBP, SOAT2, BACH2, EHD1, CD55, CYP4F8, SLC2A14, SLC4A4, ACMSD, MLF1, TCN2, PTPN1, TREML1, ADGRG3, IL18RAP, TXNRD1, PTK2B, CARD14, IL16, FN1, FER1L6, SCG2, PICALM, CCDC13, ARAP1, ITPRIP, FHAD1, NLRP3, HK3, EFHD2, KCTD17, ALOX5AP, RAB13, IL1B, PPFIBP2, CEACAM19, PLP2, CLIC5, IKBIP, GNAO1, ETS2, ATP6V1B2, SEPTIN3, CD68, VDR, OLFM2, SS18L1, GPR153, SERPINE2, B4GALNT1, SGMS1, BTBD8, LAMA5, TBC1D4, DTHD1, RXRG, LIG1, CORO1C, RALGDS

Column: pnas.2015855118.sd09.xlsx-LPS_24_macaque_DRSG_higherRes-Hg_gene_id
Genes (159): PI16, PLP2, MOK, FER1L6, CREB3L4, JTB, COL15A1, CSTA, LRP6, CIMAP1A, TUB, SOAT2, CD81, GBE1, EVI2A, F11R, AP4M1, ATP6V1A, SELP, C6orf132, SH2D1B, TREML1, RHBDF2, SGMS1, RAB13, RAB31, MRAS, KEL, FHAD1, SDCBP, ACMSD, DMKN, SS18L1, TBC1D4, B4GALT1, OLFM2, CYP4F8, RALGDS, SLC2A14, IL16, IKBIP, OR10P1, ANKDD1B, TRPM2, SLC4A4, KCTD17, RPRD1A, ETV3, ENTPD1, ARHGAP10, LAMA5, LRP8, PATJ, PICALM, GPC4, CSGALNACT1, FGGY, MINK1, NFKB1, DTHD1, BMERB1, MMP9, ARAP1, C1QC, IL1B, ITPRIP, ADGRE2, TNS2, ARHGAP42, MKS1, GALNT3, RNF19B, RTCB, BTBD8, CLTCL1, ADGRG3, RND3, TMEM65, LRMDA, HBS1L, MTURN, CORO1C, CLIC5, PSME2, SSH1, HK3, BACH2, ACSL1, FZD6, CSRNP3, ETS2, NID2, SLC38A1, ALOX5AP, JAG2, KCNMA1, B4GALNT1, MLF1, KYNU, CLEC4A, MR1, EPHX4, PTGDR, GFRA3, RXRG, CCDC13, KLHL42, PLCD3, HOPX, PTGER2, ATP6V1B2, PTK2B, EFHD2, PDZD2, GNAO1, VDR, WDR18, F5, UST, TXNRD1, IL18RAP, GNRH2, SCG2, GPR153, ADAM28, SPAG1, CPA4, LYVE1, ALDH3A1, CEACAM19, CARD14, DES, EID3, PPFIBP2, CYP4F22, TCN2, D2HGDH, CGN, AKR1B1, RGS6, SLC27A3, NLRP3, CD55, AFAP1, LIG1, ST6GALNAC2, TREM2, TNIP1, EHD1, SERPINE2, RBM17, FN1, PTPN1, TSPAN18, CLEC4D, AMBP, NBEAL2, CD68, AIFM2

Column: pnas.2015855118.sd09.xlsx-GARD_24_macaque_DRSG_higherRes-Ensemble_gene_id; pnas.2015855118.sd09.xlsx-GARD_24_macaque_DRSG_higherRes-Hg_gene_id
Genes (26): EFNA4, AFAP1, KIRREL3, SYNGR1, MKS1, ISLR, ADAM28, LIG1, CST3, BARD1, FLACC1, ENO3, KIF24, FGFR1, FOLR2, KEL, NOTUM, CYP4F8, KANK2, DYSF, PCDH7, FCER1A, FHAD1, ICA1, LRRN2, SCG2

Column: pnas.2015855118.sd09.xlsx-LPS_4_macaque_DRSG_lowerRes-Ensemble_gene_id; pnas.2015855118.sd09.xlsx-LPS_4_macaque_DRSG_lowerRes-Hg_gene_id
Genes (54): SLC9A1, MACIR, COXFA4L3, FNDC11, SPOPL, IL12RB2, MS4A7, STAT4, ATP6V0A1, SLC8B1, NPHP1, MINDY1, MN1, QNG1, PNPLA8, CHAC2, SFXN5, TMCC3, ARHGAP1, HRH2, C1orf122, RUNDC1, ELOVL7, EGLN1, IDO1, TMEM126B, TTLL10, ZCCHC24, ANXA9, SLC48A1, GTPBP1, NDST1, SEMA6B, LMBRD1, ABAT, DEF8, IL6R, SSH1, XBP1, NUP50, NHSL2, DOP1B, NAMPT, TESK2, CYB5R2, SDC4, LIPM, ARHGAP29, SWT1, ADGRE1, CORO2A, TJP2, SAT1, FAM114A1

Column: pnas.2015855118.sd09.xlsx-LPS_24_macaque_DRSG_lowerRes-Ensemble_gene_id; pnas.2015855118.sd09.xlsx-LPS_24_macaque_DRSG_lowerRes-Hg_gene_id
Genes (35): EHD2, BHLHE41, PARVG, CST3, RPGRIP1, MAN2A2, ASRGL1, NEK6, PPP1R12B, FAM20A, PTGES, CPQ, ZNF395, CAPG, ADGRE1, LAMTOR4, SMPD2, CCL24, RASD1, MGLL, ATP2A3, TST, GPR34, DEF8, TUBB2B, HSDL2, SH3PXD2B, COXFA4L3, ENO2, SWT1, CYB5R2, TMEM231, OVOL1, IFRD1, TRIM22

Column: pnas.2015855118.sd09.xlsx-GARD_4_macaque_DRSG_lowerRes-Ensemble_gene_id; pnas.2015855118.sd09.xlsx-GARD_4_macaque_DRSG_lowerRes-Hg_gene_id
Genes (12): GTPBP1, IL4I1, C1GALT1, PTPN7, IDO1, AMOTL2, TMEM229B, STAT2, FASLG, FZD5, CHST12, GORASP1

Column: pnas.2015855118.sd09.xlsx-GARD_24_macaque_DRSG_lowerRes-Ensemble_gene_id
Genes (20): WDFY1, NLRP1, PMF1-BGLAP, PSRC1, MTARC1, TCN2, F13A1, ABHD12, CD38, RPGRIP1, RNASE6, CYP19A1, GTPBP1, SNX9, SLAMF7, NEXN, AXL, NCF4, IFNLR1, ATF5

Column: pnas.2015855118.sd09.xlsx-GARD_24_macaque_DRSG_lowerRes-Hg_gene_id
Genes (19): NCF4, NEXN, SNX9, WDFY1, TCN2, SLAMF7, RPGRIP1, NLRP1, RNASE6, GTPBP1, ATF5, PMF1-BGLAP, F13A1, ABHD12, AXL, IFNLR1, PSRC1, CYP19A1, CD38

Column: pnas.2015855118.sd07.xlsx-ape_DE_NC4-List_of_Genes_up-regulated_in_Apes_as_compared_to_AAMs_at_baseline_using_cells_tha_have_been_in_culture_with_no_treatment_for_4_hours
Genes (461): GALNT14, MSANTD3, CCDC81, DLG4, DOCK9, ZNF211, ADAM28, ADGRA2, OMA1, SIGLEC10, ZNF398, OSBP2, RNF207, GASK1B, NCMAP, XRRA1, PACSIN1, GEMIN6, DPH5, F11R, PABPN1L, PPP1R3E, REM2, SEC22C, TOP6BL, DUOX2, PHYKPL, TULP3, HMGN2, DGKQ, PHC2, ADM, MTFR1L, OSBPL8, DHTKD1, ZNF786, ABCB8, TTYH2, TAFAZZIN, PLEKHG7, CCDC110, KY, STX10, MCCC2, CENPH, RNPEP, MIB2, GIMAP4, LYG1, PRKCZ, HSD17B3, THEM6, CAPS2, FOLR2, KCNMB3, SLC22A1, ATP2B2, KIAA0825, MEST, SLC4A8, CD300E, GPX3, WNT10B, ZNF385A, ATG16L2, GIPC1, SIDT1, WWC3, TRIQK, SLC44A2, ELOVL6, LGR6, PCNP, LDHAL6A, LGALS2, GCH1, IL32, BEGAIN, FNTB, SLC9B2, PDK3, CBFA2T3, ITLN2, BRD3OS, TRABD2A, EHMT1, MSRB2, TIFA, ASIC1, FPGT-TNNI3K, MZF1, LGALS8, METTL8, METTL17, ENPP3, AP1G2, DHRS12, TECR, NCEH1, ECHDC2, TRAPPC14, ZNF461, MBD4, SLC6A16, GPR19, ITGA3, RHOT1, B4GALT1, CDC40, FADS3, PSMD5, TBC1D32, INTS14, MPPE1, KRTCAP3, PABIR3, NLRP1, PRRT3, MCM3, ATP5MF, N4BP2L2, KIFC3, MGAM2, CKAP2, FNTA, BRICD5, FPGT, GRM2, BCR, LOXL2, ZNF74, MTHFS, FGFR2, COL19A1, CTDSPL, CEACAM19, NOL4L, KRT86, OSBPL3, CLSTN3, NUP43, SUOX, SGK3, TUBA1A, MAK, DLEU7, EFNA4, DLG5, TBCB, SNPH, LRRC25, HKDC1, PPIF, ADSS2, LEPR, TMEM132D, EBF4, ITGA7, OSBPL5, PRSS23, TMPRSS11B, WNT1, CARD8, ZNF708, ADAMTS1, CNKSR2, SORCS3, POGK, TXNDC17, CCNK, PEX11B, COX11, CMTR2, AMPH, VMP1, FYN, MYCBPAP, SACK1F, DSC2, STX6, ADARB1, RAB15, PRCD, RNF157, PLXND1, ORC2, COLQ, FHIT, RAB36, FGFBP2, HAUS4, LYZ, B3GALT2, ACRBP, CDK10, COQ7, TIA1, CDHR1, LAMP5, CAMKK1, TRNT1, TPP2, GOLPH3L, PLEKHB1, TDRD9, CCDC78, CCDC92, COL13A1, ANKMY1, PIK3C3, MYL5, TRAF3IP3, PIDD1, FAM186B, FRMD3, SLC49A3, SERPINF1, CYB561D1, TRMT2B, COX15, PEX2, DKK3, TAS2R5, CUZD1, TAF1D, TNNT1, AP1M2, OXLD1, TTF2, GTF3C5, SYT2, TMEFF1, IFT27, PDE4DIP, LRFN1, SLC25A45, HAUS3, IGFBP3, CBFA2T2, P2RX1, SNTA1, HSF4, NIPSNAP1, LGALSL, ZNF839, GRID2IP, PRRT4, ELF3, VAMP1, SLC5A9, RDH11, NDOR1, HSPG2, DUOX1, ZNF496, SRP9, CARNS1, PARVG, TTN, PCSK7, CDRT4, RAB29, ZNF563, ABHD10, INSC, C20orf96, IRAG1, MLH1, NADSYN1, RUSF1, COG4, IGSF9B, TRPV5, BEND2, ADAMTSL2, NAA40, CACNA1C, CPA5, PRKAA1, LTBP3, FAM8A1, ATL1, CNEP1R1, TNFRSF8, GNGT2, ZNF354B, GALNT10, GBGT1, KRCC1, OXTR, TNFAIP2, MEI1, NODAL, PDGFB, UPK3A, KIF21A, TEKTIP1, INSL3, SEMA6A, FCHO1, MYH11, FCHSD2, GCHFR, RBP7, INO80E, ARHGEF9, ZDHHC2, PHF20, FAM221A, SEC16B, PLXDC2, TNFSF10, PROCA1, MCM5, SULT1B1, USP43, ICMT, TPPP3, LPIN2, TDRD1, AGAP3, HOOK2, CFAP70, AMOTL1, CDK5RAP3, HPGD, PLEKHA7, SYDE2, PRPF3, MRE11, LARGE2, TESMIN, CFH, HPCAL4, CERS4, TRPV3, SYTL1, NRIP2, KLHL8, STK36, SPATA20, INVS, KRI1, EPHB6, PDCD4, GSDMB, ACOX1, CA13, ASGR1, AOC3, CYCS, USP33, RNFT2, JHY, CBLN3, IL17RC, IDI1, OAZ2, RABEPK, USB1, DCK, GABRR2, STK32C, YJEFN3, NDRG3, DLGAP2, POMC, ADAT1, FXYD6, CATSPER1, SEPTIN4, ANKRA2, JKAMP, CYB561, GRIK1, OTOF, SHD, RAB38, CD302, LRRN2, STARD7, ACBD6, SANBR, BCO2, ERBIN, TTC9, CCDC170, PDE7A, ADGRB1, C8orf76, NINJ2, ATN1, HDAC7, SYNGAP1, FBXL15, MYO15A, MINAR1, CPNE3, SH3TC2, EFCAB13, CRHBP, AMIGO2, ADAM22, ZNF397, USP46, TOGARAM2, PLIN4, HOXB3, PHLDB2, TXNDC12, CHL1, INTS4, GAPT, SUPT7L, AVL9, PIWIL2, SLC5A2, C6orf163, TRADD, APOBEC3A, KCNN4, ZHX3, NICOL1, EIF2AK1, ASB16, GIMAP2, CADM4, NECAB2, SP140, CCDC146, THEM4, PCNX1, ZFPM1, FRA10AC1, MAP2K4, CHKB, FKBP7, GLIS2, PTPRU, LMO7, PKP4, FAM199X, GHRL, CLDN9, MRPL58, CDK3, SAMD3, MORC4, EYA1, CUBN, EFNA3, CEBPZOS, IL17RB, OSCAR, AOC2, C1QTNF3, PIGB, AUH, CAPN14, COL1A1, PICK1

Column: pnas.2015855118.sd07.xlsx-ape_DE_NC4-Unnamed_1
Genes (461): FGFBP2, MIB2, TTF2, OSBP2, PLEKHB1, GPR19, RBP7, ZNF211, LYG1, PICK1, ADAMTS1, PLEKHG7, KCNMB3, PRPF3, NCEH1, NDRG3, ADGRA2, MEST, ICMT, TAS2R14, ASGR1, CNEP1R1, TRADD, CCDC39, SEMA6A, CDHR1, DSC2, PABIR3, ABCB8, VMP1, THEM4, GASK1B, ZNF461, PHLDB2, CDRT4, LGALS2, CDK10, TRPV3, TIA1, MYCBPAP, CLSTN3, PRKAA1, PIWIL2, LARGE2, PRCD, NLRP1, TNFAIP2, CUZD1, EBF4, PRKCZ, STK32C, SHD, SYNGAP1, CDK3, FOLR2, PLXDC2, TPPP3, PIK3C3, MPPE1, MCM5, KIFC3, ZFPM1, SLC5A9, INTS4, CARNS1, LGALSL, MRE11, INVS, C20orf96, FBXL15, PSMD5, EIF2AK1, CDK5RAP3, BCR, SLC22A1, TTN, ADAMTSL2, PPIF, MTHFS, ADAM28, SUPT7L, KIAA0825, EFCAB13, TBC1D32, GPX3, TMEFF1, AP1G2, SACK1F, DLG4, TTYH2, TDRD1, CUBN, INTS14, LOXL2, CFAP70, XRRA1, PLIN4, ORC2, MEI1, B4GALT1, TRABD2A, CEACAM19, CA13, COLQ, IL17RB, ADSS2, JHY, CAPS2, RNF157, AMIGO2, FNTA, DHTKD1, TMPRSS11B, CARD8, SLC44A2, FPGT, C8orf76, DLEU7, RNFT2, EYA1, ZNF385A, CACNA1C, POGK, FCHSD2, KRT86, NODAL, SLC5A2, B3GALT2, SEC16B, WNT1, DUOX2, SYT2, METTL17, CD302, LRRC25, TRAPPC14, STX10, IL17RC, MYH11, PCSK7, SLC9B2, IFT27, ARHGEF9, KLHL8, ZNF708, OSBPL8, RUSF1, NADSYN1, OTOF, METTL8, ZNF563, YJEFN3, AVL9, HAUS4, PIDD1, GCH1, COX11, FHIT, FCHO1, TRAF3IP3, PIGB, TTC9, NCMAP, SPATA20, LGALS8, OSBPL3, AP1M2, NOL4L, PDGFB, KRTCAP3, OAZ2, MYO15A, BCO2, DLGAP2, INO80E, PCNP, PRSS23, ASB16, ATL1, THEM6, STX6, CCDC81, JKAMP, IDI1, CEBPZOS, AGAP3, DGKQ, PLXND1, UPK3A, ECHDC2, PDK3, ADGRB1, CLDN9, GBGT1, INSC, LAMP5, PTPRU, PARVG, TNNT1, USP46, PEX2, SUOX, ATP5MF, COQ7, SLC49A3, KRCC1, ITLN2, MAP2K4, NUP43, BRICD5, REM2, IGFBP3, CADM4, FKBP7, PACSIN1, ERBIN, TOP6BL, GIMAP2, EPHB6, NRIP2, HKDC1, IL32, WWC3, DPH5, MSRB2, PRRT3, MYL5, KRI1, IRAG1, STARD7, GALNT14, C6orf163, GEMIN6, SORCS3, ADAT1, GRID2IP, PDCD4, SP140, P2RX1, ITGA3, ZNF398, ZNF839, SEC22C, PKP4, SAMD3, COG4, CERS4, TMEM132D, BEND2, FNTB, ZNF397, NIPSNAP1, ELOVL6, TUBA1A, ACOX1, TAF1D, GSDMB, SLC25A45, ASIC1, HDAC7, TRMT2B, RHOT1, ENPP3, CBFA2T3, CKAP2, USP33, GRM2, PROCA1, MZF1, CYB561D1, LEPR, CYB561, HOXB3, ZNF496, SLC6A16, EFNA4, RAB15, COX15, PDE4DIP, LMO7, TBCB, SYDE2, FAM221A, COL19A1, CCDC92, NECAB2, ADM, N4BP2L2, SNTA1, ADARB1, CHL1, INSL3, AUH, NICOL1, CFH, BEGAIN, BRD3OS, AMOTL1, GLIS2, OMA1, C1QTNF3, GABRR2, MINAR1, OSCAR, MCCC2, PPP1R3E, RAB36, ABHD10, SERPINF1, PRRT4, SIDT1, CENPH, GTF3C5, PABPN1L, NDOR1, MORC4, HPCAL4, SH3TC2, DCK, AOC3, ATP2B2, COL1A1, CCDC146, STK36, CBFA2T2, EHMT1, F11R, HSF4, KIF21A, ACRBP, GRIK1, ATG16L2, LRRN2, RNF207, TAS2R5, HPGD, ITGA7, RABEPK, SYTL1, TRNT1, USP43, TEKTIP1, PEX11B, COL13A1, HAUS3, NINJ2, LTBP3, FPGT-TNNI3K, APOBEC3A, ZNF786, PDE7A, LPIN2, CATSPER1, HSD17B3, RNPEP, CPA5, FRMD3, CD300E, LGR6, GNGT2, LDHAL6A, ATN1, FRA10AC1, IDS, RAB38, TNFSF10, SGK3, LYZ, FXYD6, DOCK9, AOC2, TXNDC17, MBD4, CMTR2, CCDC110, CDC40, HOOK2, MTFR1L, TDRD9, AMPH, CYCS, GCHFR, NAA40, GIPC1, CRHBP, MCM3, TPP2, RDH11, DHRS12, SIGLEC10, GALNT10, POMC, PLEKHA7, OXTR, CAMKK1, TIFA, HSPG2, CCDC170, CAPN14, TXNDC12, OSBPL5, SANBR, FAM8A1, ZDHHC2, ANKMY1, TECR, FGFR2, CBLN3, TNFRSF8, SULT1B1, MLH1, IGSF9B, FYN, KCNN4, FAM199X, GHRL, ZHX3, PGGT1B, ZNF74, DUOX1, TRIQK, MRPL58, MAK, CTDSPL, MSANTD3, PCNX1, DKK3, CPNE3, GOLPH3L, GAPT, SRP9, DLG5, SLC4A8, TRPV5, USB1, SNPH, PHC2, FADS3, EFNA3, CCDC78, CHKB, PHF20, CCNK, GIMAP4, FAM186B, WNT10B, VAMP1, ADAM22, ELF3, LRFN1, TULP3, TESMIN, KY, OXLD1, RAB29, CNKSR2, HMGN2, PHYKPL, TOGARAM2, ANKRA2, ZNF354B

Column: pnas.2015855118.sd07.xlsx-monkey_DE_NC4-List_of_Genes_up-regulated_in_AAMs_as_compared_to_apes_at_baseline_using_cells_tha_have_been_in_culture_with_no_treatment_for_4_hours
Genes (256): TOX2, GPBAR1, NCKAP1L, PARD3, SMIM7, TM6SF1, THBS1, SPR, FRY, NF2, TEC, ROBO2, NET1, MRPS18A, SLC35G1, RPS6KC1, TMEM87A, BCL2L13, KCP, FUCA1, FES, ACTRT3, RBKS, CYSTM1, GALE, ST7L, JPH2, CEP120, B3GALNT1, MMP10, CUL7, TRIM24, ZBED8, CAMP, BCL2L1, TEDC1, ZNF165, HAS1, SLC2A10, B3GLCT, SLCO5A1, NUP155, ZNF350, NUPR1, CEP112, WDR33, DMGDH, ARL4D, THY1, ABHD6, CPNE2, TM7SF3, LCA5, ZFYVE26, GTF2B, GRIPAP1, ABCB11, INPP5F, GRIN2C, SCG5, TIE1, TUT7, SLC27A2, SEH1L, CPLANE1, RASL10A, KBTBD8, ST3GAL4, RINT1, GCLM, COL11A1, C2CD2L, ZNF609, SLC25A16, RIOX2, CCNT2, SGMS1, DNAI3, UEVLD, BCL7B, UPP1, ZBTB32, PCDHGA12, ATF4, SCUBE1, KCNIP3, ALOX5AP, CDC25A, CMBL, STK17B, PDZRN3, DENND2A, ESYT3, GZF1, CYP26A1, ATP5PO, RHBDF1, PAQR9, FKBPL, FAM184B, LYPD1, EAF1, MUC19, C1GALT1C1L, TEKT2, MYRF, CREG1, CAPG, PIK3CB, DDA1, A4GALT, AFAP1L2, DENND5B, RTTN, ERCC6L2, ILKAP, EFCC1, BCAT1, LAMA3, CSPG5, ESF1, FBXO17, SAMD9L, BEND7, PLVAP, MEPCE, BMPR1B, RELL1, CHST6, ADGRG5, SIPA1L2, XPC, BST2, WASL, KLHL42, PLBD1, TXNDC16, TRIM72, CAMLG, SH2D5, NKD2, WRAP53, ANXA3, LGALS3, SEMA4A, RNASE6, PHKA1, MTCH2, HOXB7, MDM4, ATG2A, SPATA31G1, MAG, ADIPOR1, PITPNC1, APBB2, URGCP, ADNP2, NLRX1, ADRM1, CASP7, DDX54, MVB12A, GDF9, SQLE, POLR2D, CACNA1A, PLPP2, DIRAS2, LGALS3BP, HHIPL1, KLF1, SLC35D2, NOSTRIN, ALAS2, RDH12, SLC47A1, MED20, ENTPD3, OAZ1, CTSK, SOX5, MOV10, LACTB, SPRYD3, CCND1, AIM2, RNASE4, KAZALD1, ZBTB47, TP73, GPNMB, ABCA1, PWWP3A, FANCC, NPTN, SENP2, TRIM22, SMARCA5, ADAM9, TBC1D23, REST, GLIS3, RNF7, MUC13, ARHGEF5, HOPX, CNP, GLRB, RARB, CA9, LCAT, MTCP1, CLPTM1L, SERPINE2, MYO6, SLC35A5, SYNGR4, TNFSF13B, FANCE, ZNF711, VPS37A, PDCD1LG2, PPP1R35, LDB3, DYNLRB2, TLN2, SNX8, AMFR, SLC12A4, APCDD1, FHOD1, OTOG, FER1L5, SESN2, FHL2, LGMN, CALCRL, EMILIN1, NT5C3A, BLM, FBXL22, AGPS, C1GALT1C1, MINDY3, RIBC1, DESI1, PCDH1, FBXO34, ZNF836, RNF34, NOX1, DLL3, B4GALT2, PEBP1, SEPTIN3

Column: pnas.2015855118.sd07.xlsx-monkey_DE_NC4-Unnamed_1
Genes (254): LAMA3, ALOX5AP, FHOD1, KLHL42, WASL, GLIS3, RINT1, SLCO5A1, FANCE, ZNF609, SMARCA5, MRPS18A, ADGRG5, SPR, CUL7, NOSTRIN, TBC1D23, SEMA4A, ST3GAL4, FBXO17, GRIPAP1, RNASE6, SERPINE2, MOV10, GALE, CREG1, ATP5PO, CA9, SQLE, MUC19, WDR33, KAZALD1, ZNF836, CYSTM1, SLC12A4, CAMLG, BCL2L1, DDX54, TRIM72, RDH12, PDZRN3, ABHD6, C2CD2L, LGALS3BP, ARL4D, GRIN2C, MYO6, ZBTB32, FKBPL, ZBED8, PIK3CB, PLBD1, FER1L5, CCND1, FAM184B, BCL2L13, RHBDF1, NOX1, TM7SF3, B4GALT2, DNAI3, MUC13, GPNMB, RBKS, PCDHGA12, APCDD1, HOXB7, LDB3, CAPG, FHL2, FUCA1, PEBP1, DYNLRB2, KCNIP3, CNP, ADNP2, PPP1R35, PDCD1LG2, BLM, PLPP2, CAMP, C1GALT1C1, MDM4, SPATA31G1, NUP155, STK17B, MEPCE, THBS1, ABCB11, TEKT2, CLPTM1L, ROBO2, TNFSF13B, BMPR1B, WRAP53, TRIM24, CCNT2, BCAT1, A4GALT, PCDH1, LCA5, CPNE2, TLN2, CDC25A, ANXA3, PAQR9, ZBTB47, SLC27A2, RELL1, SLC35A5, COL11A1, SOX5, B3GALNT1, LACTB, ATG2A, SGMS1, GLRB, ARHGEF5, FBXO34, MINDY3, TRIM22, SLC47A1, SCG5, SEH1L, GZF1, UEVLD, CASP12, DIRAS2, VPS37A, NPTN, LGMN, ZNF350, JPH2, SCUBE1, RIBC1, NUPR1, BCL7B, SIPA1L2, INPP5F, DESI1, RARB, GDF9, ILKAP, MTCH2, SMIM7, THY1, GPBAR1, CSPG5, TM6SF1, LCAT, SESN2, ZNF711, ADIPOR1, NKD2, GTF2B, NET1, KLF1, PLVAP, PHKA1, SENP2, B3GLCT, AFAP1L2, SYNGR4, AIM2, NCKAP1L, EAF1, HOPX, ST7L, CTSK, LGALS3, CACNA1A, NLRX1, TEDC1, CEP120, BEND7, DENND2A, RTTN, ESF1, NF2, MMP10, CPLANE1, AGPS, ENTPD3, CASP7, SLC2A10, SLC35D2, CEP112, MVB12A, BST2, RNASE4, TEC, ZFYVE26, CALCRL, DDA1, ADAM9, CMBL, OTOG, ADRM1, OAZ1, HHIPL1, TIE1, AMFR, NT5C3A, MTCP1, ESYT3, TUT7, PARD3, EMILIN1, PITPNC1, ALAS2, SH2D5, POLR2D, MYRF, ATF4, SLC35G1, HAS1, CHST6, DENND5B, DLL3, DMGDH, XPC, RIOX2, RNF7, SPRYD3, FRY, EFCC1, KBTBD8, GCLM, APBB2, FES, UPP1, ABCA1, TMEM87A, SNX8, MAG, FBXL22, SLC25A16, SAMD9L, TXNDC16, RPS6KC1, RNF34, CYP26A1, ZNF165, TP73, ACTRT3, REST, FANCC, RASL10A, TOX2, ERCC6L2, KCP, LYPD1, MED20, URGCP

Column: pnas.2015855118.sd07.xlsx-ape_DE_NC24-List_of_Genes_up-regulated_in_Apes_as_compared_to_AAMs_at_baseline_using_cells_tha_have_been_in_culture_with_no_treatment_for_24_hours
Genes (447): DOCK9, SNAI3, TXNDC12, NODAL, SEC22C, SLC20A2, TNFSF10, PEAK1, JAM2, SERPINB8, TRIM35, PLIN5, CFAP58, OXLD1, SERINC4, SLC49A3, AGPAT4, BAG3, DGLUCY, KRT86, ARHGEF26, SRP9, TBC1D4, METTL8, SLC4A8, TRPV3, ADGRL1, MAL, EFCAB13, LARGE2, ANGPT4, SLC12A3, TNFAIP3, PABIR3, TAS2R5, FGFBP2, RAPGEFL1, GBGT1, TMPRSS3, CARD8, PIM2, AMY2B, RNF213, TOMM34, LHX4, ADGRB1, GRID2IP, MRPS5, MORC4, CYB561D1, NPTXR, PIWIL2, MCAM, ICAM1, TTLL4, TRIM66, TRPM6, SYTL1, PRPF3, FPGT-TNNI3K, CDCP1, NFE2L2, METTL4, WNT1, MCTP1, LYSMD2, MCCC2, EHMT1, KIF2A, MTHFS, MSANTD3, VMP1, IL17C, DICER1, NREP, SLC5A9, SGTB, STARD10, CUZD1, TAF1D, TRMT1, TMPRSS11B, USB1, FRAT1, DYSF, FBXO15, KRT5, COX15, PER2, SEC23B, TNFRSF4, MINAR1, FAM168A, ELAPOR1, CCDC81, NCLN, XAF1, INO80E, TMEM79, CD300E, MIB2, C19orf84, DDX27, STX6, PTPRU, PLIN4, PTPRK, ANKMY1, PDXK, ZGRF1, SIGLEC10, AQP3, STK32C, LOXL1, AKAP12, P3H3, KIF19, ENTREP3, ASTL, C1QTNF3, SARM1, ADD2, CEP126, C6orf163, CACNA1C, TFR2, NICOL1, TAFAZZIN, ADM, ZMIZ1, CDK5RAP3, ZNF804A, TCTN3, SRBD1, MRPL58, PTPRD, FRMD3, RBP5, IL1A, ACSL3, PRKAA1, XRRA1, OAZ2, PHYKPL, L3HYPDH, SPIRE2, NTN5, PLS1, SUPT7L, TMEM200A, LOXL2, PACSIN1, LGALS2, AUH, NEK11, ADARB1, ZSCAN16, LEPROTL1, RNPEP, RHBDF2, CAMKK1, AOC1, CCDC92, TRAF5, SNAPC2, RBP7, ANKRD34B, SNX20, ZNF839, ACOX1, CBFA2T2, GJB6, POLN, ITIH3, EFNA4, HSD17B12, ESM1, DLEC1, DISC1, FAM199X, REM2, SYNJ2, ACBD6, SPATA20, CNEP1R1, TEAD2, RBM6, CEMIP, AMOTL1, CENPL, ZNF211, IARS2, CYP11A1, PLEKHB1, PDE4DIP, HKDC1, UGT8, BCR, ZNF44, CATSPER1, KIF21A, SLC44A2, MCM7, FXYD6, KY, VAMP1, MTMR11, PCSK7, PCNX1, TMEFF1, GIMAP2, SERPINF1, TTC16, BEX3, TCEAL4, IGFN1, PNPLA1, NAMPT, FSIP2, UBE3B, PRKCZ, AOC3, LMO7, MYL5, NSUN3, HOOK2, INTS14, HSPH1, SECTM1, STMN3, CHGA, HPGD, APPBP2, COQ7, SULT2B1, DHTKD1, LRRN2, CRHBP, SNPH, PRRT3, FPR2, TNNT1, FGFR2, PIK3C2A, VWA7, FAM24B, RAB38, COLQ, NLRP1, OFD1, TBC1D32, PRPF38A, INSRR, INTS4, EPHB4, DCK, CEP15, RNF207, DENND11, C18orf32, PKP4, ADHFE1, LRRC23, SH3YL1, ABHD10, TTC9, IL32, HDAC7, WASF1, SACK1F, OSBPL3, ADGRA3, SERINC2, CCDC146, IL13, TOGARAM2, STAT1, HSPA1L, CDK3, ASB16, CAMK1G, SORCS3, FNTA, ZFP69B, COL24A1, PIK3IP1, MIMS1, ZDHHC2, TMEM45A, EEF1D, GALNT10, PPP1R3E, TGM5, GSDMB, CHD2, CUBN, NFKB2, SPECC1, MFSD2A, AP1M2, ATP5MK, N4BP2L2, SYNGAP1, ARHGEF9, LRFN4, ZNF496, CYGB, PRRT4, ADAM22, CHKB, CNKSR2, ADAMTS1, TGM3, HPS3, SPTLC1, TRABD2A, WNT10B, MAMSTR, ENPP3, CENPH, CCDC57, SLCO4A1, GEMIN4, FCHSD2, JHY, ZC3H3, SCARF1, ZNF397, ARFIP1, AVL9, CDC42EP1, DUOX2, VEPH1, PICK1, C2orf92, ZNF12, SHD, LONRF1, NOL3, PKN3, THAP1, RAPGEF4, ZNF641, OTOF, CD300A, DKK3, CDHR1, CDK10, CACNA1I, PRMT2, WDR35, SLC5A6, KRT2, NEMP1, CCDC170, LOC400499, USE1, UBE2D1, TNS4, CA13, SIRT6, GCH1, ASTN2, ALKBH4, PEX2, TRNT1, CXCL9, FMNL3, CACNG6, SP140, SERPINH1, SPEF2, GALNT14, TOE1, ABCB8, NOLC1, PLEKHG7, LDHAL6A, SULT1B1, CACHD1, SUOX, CHL1, THEM4, CCDC88B, HSD17B1, FYN, MKRN3, TIMM8A, TRPV5, H3C4, CTC1, ASIC3, DLEU7, C20orf96, TIMD4, ARHGEF25, SYT2, USP43, MAST4, CARF, FHIT, NCMAP, PCNP, RAB36, GLB1L3, AMIGO2, GHRL, ZNF786, CALCB, VXN, MLH1, ZNF354B, GABRR2, BRICD5, TECR, RNF157, N4BP3, PIDD1, TYK2, CDHR3, DNAAF1, IL18RAP, METTL17, PHC2, EYA1, TANC2, NDOR1, DUOX1, SIDT1, COL1A1, ZNF708, PDCD4, SLC13A4, COL19A1, THEM6, GCHFR, SNTA1, ROPN1L, MMP24OS, SH2D3A, MAK, ZNF639, MEI1, PHLDB2, PRCD, PRKAR2A, LGR6
